Paper: PMC13808867
Source: Rummagene, which extracts columns of genes from supplementary tables. Genes are given as human symbols even where the study used another organism, and not in the table's order.

Column: 41598_2026_68920_MOESM2_ESM.xlsx-Table_S4-Gene_symbol; 41598_2026_68920_MOESM2_ESM.xlsx-Table_S4-Plot_Label; 41598_2026_68920_MOESM2_ESM.xlsx-Table_S5-Gene_symbol; 41598_2026_68920_MOESM2_ESM.xlsx-Table_S5-Plot_Label; 41598_2026_68920_MOESM2_ESM.xlsx-Table_S6-Unnamed_99; and 6 more
Genes (447): FCGR3A, JCHAIN, F7, ADAMTSL4, FGG, C3, GPI, MBL2, SERPINB7, ITIH4, ATP5F1A, UBAP1, IGFBP3, AGT, FETUB, FCN3, KRT19, CFHR2, SERPINE1, DSG1, CFP, PZP, ARG1, CLU, TMEM109, TF, LCAT, ACTB, A2M, C4A, LRG1, IGFALS, KRT16, CALML3, KLKB1, APOA2, BTD, FKBP3, LORICRIN, KRT6A, C1R, IDH1, MYL3, LBP, C1QB, TTLL12, KRT15, TYMP, C6, PEBP4, APOA5, IGF1, GP1BA, ALAD, KRT23, HABP2, GSN, SLC6A1, CFHR4, CST3, ASPRV1, HSP90AB1, S100A9, HBA1, PLTP, KRT25, APOE, CD5L, PF4, SERPINB12, PKP1, PSMB1, PPL, HSP90B1, SELL, RARRES2, TREML1, CD14, S100A8, C1QA, LGALS7, AMY1A, PROZ, ANXA1, CNDP1, RAB11B, KRT13, APOH, EFEMP1, PSMA1, SAE1, PRDX1, HAL, CFHR1, CALML5, NID1, KRT1, PSMA5, CA1, PCSK9, DBH, A2ML1, HRNR, SSC5D, PSMA4, SERPINF1, CAT, SERPINA5, ZYX, CDH5, ADAMTS13, PIK3CB, CTSD, FLNA, KRT33B, MARCO, KRT6B, KRT79, KRT84, A1BG, CFD, IL1RAP, PCBP1, PMEL, KNG1, TAGLN2, ALDOB, XAB2, CNNM2, LDHA, GC, LRP1, SERPINA10, TGFB1, SERPINA11, FGA, KRT17, KRT5, PARK7, C1RL, BCHE, ITIH1, POSTN, GPT, DEFA1, LCN1, NCCRP1, ALOX12B, KRT72, SPP2, FCN2, CETP, ORM2, F13B, HP, F11, GRN, SERPINA3, HSPA8, CKAP4, RAB1A, GSS, CFHR3, HRG, KRT4, SPARC, TKT, C5, PSMA7, CRP, PLA2G7, IDE, APOC1, CRISP3, F5, GGH, PEPD, CSTA, CFH, CALR, PSMA2, CKM, LYZ, FN1, MGAT1, ECM1, ACTN4, SFN, GSR, DSP, PCYOX1, COL6A3, PON3, SERPINF2, SERPINA6, PPBP, SOWAHC, TNC, INHBC, ALB, TGFBI, ANXA2, PMF1-BGLAP, TLN1, GPX3, GP5, VWF, APOA4, KRT77, C1QC, POF1B, YWHAZ, PROS1, WDR1, COL1A1, C4BPA, MASP2, H2AC4, ME1, SERPINB3, MASP1, FLG2, CAP1, KRT31, PIP, RAC2, H4C1, OAF, MMP2, FLG, INPP5D, FBLN1, CAPZA2, SAA1, LTF, S100A7, MARS1, CD93, GGCT, IGFBP4, DPP4, CA2, C8G, C8A, QSOX1, KRT34, ITIH2, HGFAC, ORM1, APOF, TGM1, AMBP, LCP1, C8B, APOD, PTGDS, GDI2, KRT27, PSMB5, LMAN2, RBP4, FAM3C, SERPINA7, COL1A2, TPI1, CFHR5, ENO1, IGFBP6, HBB, CORO1A, CFL1, PROC, DCD, SAA2, KRT86, ITIH3, MSN, HLA-A, COLEC11, H3C1, S100A14, H1-5, GPLD1, IMPA2, SAA2-SAA4, TMSB4X, APMAP, C1S, PLG, F9, SBSN, KRT2, LRRC17, CLEC3B, CD163, APCS, AZGP1, H2BC15, THBS4, JUP, CDSN, HPX, VASN, C2, C9, LUM, LGALS3BP, HSPG2, APOC3, MMP9, PFN1, SERPINB4, S100A11, LACRT, TECR, TTR, RNASE1, SELENOP, ELANE, NR0B1, CPA4, TIMP1, FCGBP, LMNA, HPR, ALDOA, PGLYRP2, GYG1, KRT78, HSPA5, PF4V1, PKM, GSDMA, ATRN, PI16, CAMP, C4B, LPA, SERPING1, IVL, KRT3, PON1, IGF2, MAN1A1, VCL, PNP, PDLIM1, MST1, AHSG, HBD, CA6, MMRN1, ALOXE3, APOM, SERPINC1, APOC4, MYH9, APOB, HSPA1B, PSMA6, IGLL1, DSC1, ANG, DSC3, PLEC, PSMA3, FGB, PDIA3, MAN2A1, CP, PRDX2, ABI3BP, TNXB, EEF2, SERPINA12, F2, GLIPR2, PRG4, SERPINA4, PCOLCE, SERPIND1, ALDH9A1, F10, DMKN, TPM3, EEF1A1, RNASE2, ITGA2B, IGFBP5, KRT10, CTSG, KRT9, IGLL5, PRSS2, PGK1, ADA2, PIGR, CST6, APOL1, C4BPB, CRTAC1, CASP14, HLA-B, THBS1, AFM, F13A1, CAPN1, FABP5, MBP, KRT80, IGFBP2, CPB2, GAPDH, TALDO1, CTSS, PPIA, RPS27A, KRT71, TXN, F12, CPN2, SHBG, KRT14, CCL14, SERPINA1, NCAM1, RNASE4, BLMH, COMP, APOA1, KPRP, LILRA3, FSTL1, CFI, FERMT3, B2M, MPO, GNB1, TUBA1C, COL6A1, C7, HSPB1, VTN, LTBP1, CPN1, AHNAK, TFRC

Column: 41598_2026_68920_MOESM2_ESM.xlsx-Table_S16-Genes
Genes (16): SERPINA7, CST3, H2AC4, HAL, GSS, GNB1, IDH1, H3C1, C1R, C8B, H2BC15, LCAT, RAB1A, TECR, GP1BA, KNG1
